Paper: PMC10006587
Source: Rummagene, which extracts columns of genes from supplementary tables. Genes are given as human symbols even where the study used another organism, and not in the table's order.

Column: PHY2-11-e15626-s001.doc-1-Unnamed_0
Caption: of pregnancy (preeclampsia, gestational hypertension, gestational diabetes, obesity, and obstructive sleep apnea) (OSA, Table **S1**)  Appendix S1: Supporting Information  Click here for additional data file
Genes (5): CACNA1A HR SGSM3 DBP CFB
